Paper: PMC11041014
Source: Rummagene, which extracts columns of genes from supplementary tables. Genes are given as human symbols even where the study used another organism, and not in the table's order.

Column: 13062_2024_475_MOESM2_ESM.xlsx-Sheet1-Gene
Genes (105): AAMDC, ADD1, AGT, AIP, AP3D1, APOB, ARFGEF2, BLMH, CAP2, CKB, CKS1B, CLTB, CRKL, CTSD, DECR2, DNAJC2, DOCK4, DSP, ETNK1, EXOSC9, F2, FABP1, FADS1, FADS2, FASN, FKBP10, FLVCR1, FTH1, FTSJ3, GALK1, GAMT, GGH, GORASP2, GPATCH4, GSPT2, GTF3C3, GTF3C5, H1-3, HACL1, HGD, HS2ST1, HSD17B12, IDH1, IFITM3, IFT25, KDELR1, KIF21B, KPNA2, LAMC1, LAMTOR1, LARP1, LARP4, MIF, MPI, MRI1, MTCH1, MTPN, MVD, NEDD4L, NFATC2, OPLAH, PABPC4, PABPN1, PAF1, PFKL, PGP, PPID, PPIF, PRDX2, PRXL2A, PSMD4, RER1, REXO2, RFC3, RPH3A, RPL30, RPRD1B, RRM1, SCD, SDF2, SEC16A, SEC23A, SEC61A1, SERPINB1, SLC38A1, SLC3A2, SMTN, SORBS1, SRP54, SRSF2, SUPT5H, TAB1, TBCB, TGM2, TKT, TMED5, TMEM63A, TPM4, UBFD1, UTS2, VIM, WDR55, YTHDF3, ZBTB14, ZYX
